Paper: PMC6983944
Source: Rummagene, which extracts columns of genes from supplementary tables. Genes are given as human symbols even where the study used another organism, and not in the table's order.

Column: main.nxml--Surface_antigen; main.nxml--Gene_symbol
Caption: reprogramming. Several cell surface markers that are expressed in naïve hPSC have been reported (**Table 2**)  A summary of naïve-specific cell surface markers in hPSCN/A (glycoprotein)IL6STCD7F11RSUSD2CD320
Genes (5): IL6ST, F11R, CD320, SUSD2, CD7
